Paper: PMC11941496
Source: Rummagene, which extracts columns of genes from supplementary tables. Genes are given as human symbols even where the study used another organism, and not in the table's order.

Column: cimb-47-00145.nxml-Table_2-Number
Genes (13): RPS21, PSMD1, HTR1E, RPS27, RPS24, RPS23, RPS19, RPS18, RPS26, RPS29, FAU, RPS20, RPS28
